Paper: PMC10830485
Gene lists read by software from the paper's tables and supplementary files (Rummagene). Names were converted to human gene symbols, whatever the organism studied; row order is not kept.

Column: 41598_2024_52931_MOESM1_ESM.pdf-8-E5
Genes (13): ATP5PF, BAG6, C6orf47, CLIC1, F2, F3, F5, F7, GPANK1, HMX1, MSH5, PRB3, RLN2
